Gene lists read by software from the paper's tables and supplementary files (Rummagene). Names were converted to human gene symbols, whatever the organism studied; row order is not kept.

Genes (14): CH25H, DICER1, EIF2AK2, IDO1, IFI27, IFIT1, MAVS, MOV10, OAS1, PPHLN1, SOCS1, TASOR, TLR3, TNFSF10
Column: v1.xml-Table_1-Protein

Paper: PMC6462420
